Paper: PMC8088937
Source: Rummagene, which extracts columns of genes from supplementary tables. Genes are given as human symbols even where the study used another organism, and not in the table's order.

Column: CAS-112-1758-s001.docx-3-Gene_Name
Caption: purchased from GeneCopeia. The target sequences for siRNAs and shRNAs are recorded in Table **S1**  Table S1‐S4  Click here for additional data file
Genes (9): ACAA1 ALDH18A1 ANXA2 CDCA2 HERC5 NEK11 TRIM21 UBB UBC
